Paper: PMC9630933
Gene lists read by software from the paper's tables and supplementary files (Rummagene). Names were converted to human gene symbols, whatever the organism studied; row order is not kept.

Column: fcvm-09-1015722.nxml--Proteins
Genes (8): HSPA9, MFN2, FOXO1, CAV1, PPIF, BECN1, FUNDC1, MFN1
